Gene lists read by software from the paper's tables and supplementary files (Rummagene). Names were converted to human gene symbols, whatever the organism studied; row order is not kept.

Genes (14): FAU, HTR1E, RPS17, RPS18, RPS19, RPS20, RPS21, RPS23, RPS24, RPS25, RPS26, RPS27, RPS28, RPS29
Column: jvi.01878-24-s0002.xlsx-Sheet1-Unnamed_6

Genes (19): FAU, HTR1E, PSMD1, RPS13, RPS15, RPS16, RPS17, RPS18, RPS19, RPS20, RPS21, RPS23, RPS24, RPS25, RPS26, RPS27, RPS28, RPS29, RPS5
Column: jvi.01878-24-s0002.xlsx-Sheet2-Unnamed_0

Genes (541): ABCB7, ABCC8, ACKR1, ACKR2, ACO1, ACSL4, ACVR2A, ACVRL1, ADAM15, ADAMTS12, ADIPOQ, AGT, AHI1, AIM2, AIMP1, AIRE, ANGPTL4, ANKS6, AP1M1, APBB2, APEX1, APOA1, APOC3, APOE, APP, AR, ASIP, ATF1, ATF3, ATG16L1, ATG5, ATXN3, B2M, BCKDK, BDKRB2, BGLAP, BHLHE40, BICD2, BIRC3, BMP10, BMPER, BPI, BRCA1, BTK, C1QTNF1, C7, C9, CAPN3, CARM1, CAV1, CAVIN1, CCL15, CCL2, CCL3, CCL7, CCN6, CD163, CD2, CD274, CD36, CD38, CD40LG, CD5, CD81, CDC73, CDH5, CEBPB, CELA1, CFL1, CHD1, CHRM4, CHRNA3, CHUK, CITED2, CLASP2, CLEC12A, CLEC4E, CLIP1, CLK3, CLPP, CLTC, CLUH, COL18A1, COL1A1, COMMD1, COP1, CREB3L2, CRLF1, CSF1, CSF2RA, CSF2RB, CSF3, CSK, CTLA4, CTNNAL1, CTSG, CX3CL1, CXCL1, CXCL2, CXCL3, CYB561A3, CYBA, CYP2J2, DCN, DCX, DDB1, DDB2, DEPTOR, DGKE, DICER1, DIDO1, DKK3, DNAH8, DNAJB4, DOCK8, DOT1L, DPH5, DUSP1, DUSP11, DYRK1B, E2F1, EBI3, EDN1, EDNRA, EGFL7, EGR1, EIF2A, EIF2AK2, EIF4E, ELAVL1, EMD, EPAS1, EPHX2, ERAP1, ERN2, ESR1, ETS1, ETS2, ETV1, ETV5, EXT1, F10, FABP5, FADD, FANCD2, FAS, FBXL5, FBXO42, FCGR2A, FCGR2B, FDFT1, FDX2, FDXR, FGB, FGF1, FGFR2, FLCN, FLT1, FLT3, FN1, FOLR1, FOS, FOXC1, FOXL2, FOXM1, FOXO1, FOXO3, FOXO4, FRK, FTL, FTMT, FUS, FZD9, GBP2, GDF11, GFI1, GLRX, GNA15, GPBAR1, GPR132, GPR4, GPRC6A, GPX1, GRM5, GRN, GSE1, GTF2H4, HAVCR1, HAVCR2, HIF1A, HMGA1, HMGXB4, HNF4A, HOXA1, HOXB5, HSD11B1, HSPB2, HSPB3, HSPB6, HSPB8, HSPD1, IBSP, IFI30, IFNA2, IFNAR1, IFNB1, IFNG, IFNGR1, IFNK, IFNL1, IFNL4, IFNLR1, IGFBP1, IGFBP3, IGFBP7, IKBKB, IKBKE, IKBKG, IKZF1, IL10, IL10RA, IL10RB, IL12A, IL12B, IL18R1, IL1A, IL1B, IL1R2, IL1RN, IL2, IL20RA, IL21, IL22, IL22RA1, IL26, IL27, IL2RG, IL3, IL33, IL4, IL5, IL6, IREB2, IRF1, IRF2, IRF3, IRF5, IRF7, IRF8, IRF9, IRGM, ISCU, ITGA4, ITGB1, ITPR2, IVNS1ABP, JAK1, JAK2, JUN, JUNB, KCNJ10, KCNK2, KDM1A, KDM7A, KHDRBS2, KIT, KITLG, KL, KLF11, KLF2, KLF4, KLF7, KLK1, KLK5, KLKB1, KPNA1, KRAS, KRIT1, KRT5, LAMA5, LAMP2, LDLR, LEP, LGALS3, LMO4, LPA, LRP1, LRP2, LRPAP1, MAP2K3, MAP3K14, MAP3K4, MAPK1, MAPK14, MAPK8, MAPK9, MAPT, MAVS, MAX, MED30, MEOX2, MET, MGAT1, MGLL, MIF, MMP12, MMP9, MRC1, MRTFA, MRTFB, MSR1, MTBP, MUC1, MVP, MYADM, MYC, MYCBP, MYCN, MYD88, MYL2, MYOD1, N4BP1, NCF1, NCF2, NCOA4, NF1, NFAT5, NFATC1, NFATC2, NFKB1, NFKB2, NFKBIA, NFKBIE, NFYA, NHLH2, NKX2-1, NLRC5, NLRP12, NLRP2, NOD2, NONO, NOS3, NOXO1, NPC1, NPM1, NRAS, NTRK1, NUBP1, OGA, OGG1, OSM, OSMR, OTUD7B, P2RX4, P2RY2, P2RY4, PAF1, PAG1, PANX1, PARK7, PARP1, PARP9, PCBP2, PCSK9, PDGFRA, PDGFRB, PDLIM2, PELP1, PEMT, PF4, PFKFB3, PGR, PIAS3, PIK3C3, PIK3CG, PIK3R1, PITX2, PKNOX2, PLA2G4A, PLA2R1, PLAU, PLCG2, PLG, PLIN1, PLIN2, PLP2, PML, PMM2, PNPLA2, PNPT1, POLG2, POMC, PON1, POR, PPARD, PPARGC1A, PPM1A, PPP1R13L, PPP3CA, PRDM1, PRDX2, PRDX4, PRKCA, PRKCB, PRL, PRNP, PSEN1, PSMB9, PSMD10, PTGER1, PTGER4, PTGIS, PTPN3, PTPRR, QKI, RAC1, RARA, RARB, RBCK1, RC3H1, REL, RELA, RELB, RFXANK, RGL2, RHOB, RIGI, RIPK2, RNF138, RNH1, RPL11, RUBCN, RUNX1, RXFP2, S1PR1, S1PR2, S1PR3, SAMHD1, SAMSN1, SASH1, SDHB, SENP3, SENP6, SERPINB3, SERPINB7, SF1, SGMS2, SH3BP2, SHC1, SIN3B, SIRT1, SIRT4, SIRT6, SLC25A4, SLC40A1, SLC52A1, SLC6A1, SLC9A1, SLC9A9, SLPI, SMPD3, SOCS1, SOD1, SOD3, SP1, SP100, SP110, SP3, SPHK2, SPI1, SPTAN1, SREBF2, ST14, STAT1, STAT2, STAT3, STK17A, SYK, SYNPO, SYVN1, TAOK2, TAP1, TAPBP, TASL, TBK1, TBXA2R, TCIM, TCL1A, TERT, TFAP2A, TGFB1, TGFBR1, TGFBR2, TGM2, THPO, TICAM1, TIFA, TLR3, TLR4, TLR7, TLR9, TMEM79, TNF, TNFRSF11B, TNFRSF17, TNFRSF18, TNFRSF1A, TNFRSF1B, TNFRSF6B, TNFSF10, TNFSF11, TNFSF9, TP53, TRAF5, TRAF6, TREM2, TRIM24, TRRAP, TSC2, TSPO, TXN, UCN, UCP1, UGCG, ULBP1, USP1, USP13, VASP, VCAN, VEGFA, VEGFB, VHL, VSNL1, WFDC1, WWTR1, XIAP, XPO1, ZBED2, ZBTB10, ZC3H12A, ZNF148
Column: jvi.01878-24-s0010.xlsx-Table_S9-Unnamed_7

Paper: PMC12090808
